Paper: PMC13741981
Gene lists read by software from the paper's tables and supplementary files (Rummagene). Names were converted to human gene symbols, whatever the organism studied; row order is not kept.

Column: peerj-14-21863-s003.docx-0-GAPDH
Genes (6): IL1B, CSF3, CXCL1, TLR2, GZMA, CCL5
